Gene lists read by software from the paper's tables and supplementary files (Rummagene). Names were converted to human gene symbols, whatever the organism studied; row order is not kept.

Genes (2391): DTYMK, ARID5B, SLC22A24, PTPRH, MICALL2, TRIM6, OR10A7, RPS6KA1, TKFC, ITFG2, GALNT1, EFNA2, RNF115, SYT7, KRCC1, DOK5, CLIC3, XBP1, ITGAV, TCF12, MXI1, GSR, SPATA20, POGK, OR14A16, ST6GALNAC1, IL20RB, OR4K2, ACSL3, DHPS, GSTK1, TET1, CAMKK2, CARM1, TIMELESS, OR6K3, HCFC1, LCN2, ERP27, ZNF460, KIAA0319L, ZC2HC1B, OR10Z1, POLR3B, TMEM63B, GPX3, PELI2, H4C3, SAYSD1, NDRG3, CITED2, NPVF, PTCHD4, RAB27B, GSTT1, F8A1, ASTN2, CCDC159, A4GNT, NKX1-2, ADRA2C, VCX2, GALNT7, EFNA3, MDM2, LIPA, KDM6A, CLYBL, CDH1, ABLIM1, C1S, BAG1, LARP1B, CSF2RA, PRPF40B, ELFN2, PXYLP1, SRFBP1, FOXA1, H1-0, OR2W1, CMTM1, TNFSF13, PLOD1, SLC7A11, PRKCG, CBLB, SLC35H1, FICD, FAS, ABCA7, INHBB, CHST6, TESMIN, KIAA1328, NAA11, TAT, ZHX1, CCDC24, MRAS, ADGRL1, BCL2L11, TMEM45A, PMEPA1, SS18, SEC14L2, FAM177A1, THEMIS2, FAM20B, REV3L, ARID2, MAN2B1, MCUR1, ARK2C, NAGLU, MUC16, KHDRBS3, JAG2, RITA1, NADK, PRLR, SNX7, GORASP2, JDP2, PTPRJ, MTHFR, PTGR3, ZNF337, ST6GAL1, R3HDM2, MYBL2, FZD2, FABP9, TMEM147, ESRP2, VAV3, RIMKLA, SYNE4, KPLCE, IFIT2, PLLP, TOX, AMIGO2, PTPRF, SEC24D, GLCE, L3HYPDH, OR2J2, ZNF532, LMCD1, HSPB1, RNF10, NOVA1, ZNF440, MBD6, CKAP4, CAPG, CYP39A1, AAR2, OR6P1, DPAGT1, PTPRG, SRM, HEXIM1, TMPRSS4, PCDHB14, TYSND1, CDK16, C1RL, RHBDF2, TMEM65, TMEM50A, ZHX3, IDH1, RBM12B, WNT10A, NKX2-1, SLC33A2, CDK2AP2, MBNL1, DNMT3A, DDI2, DNAJC25, NT5DC3, ST6GALNAC2, TMEM53, NUDT4B, ALG3, GNA15, TRIM77, PXDC1, RNF152, PMAIP1, GADD45A, CLMN, H2BC15, ZNF566, LRRC28, PPARG, TSC22D3, GATA3, ZSCAN31, SLC16A9, PRR12, FAM89A, TRIM28, SEC22C, TPRG1, MFAP3, PPIAL4A, MICOS10, F3, CHML, REPS1, C15orf61, SYNGR1, AMPH, GYG1, ECSIT, PLD3, PRICKLE1, NFIX, RASGEF1B, FLAD1, GPC4, VCF2, ITPRIPL2, PLBD2, STAMBPL1, RHOBTB1, KIF3C, CD151, OR5K2, XRCC2, GSTT2, SSH1, PTGR2, PLSCR1, FOS, PLOD3, IGFBP4, KLRC3, NUDT4, EHMT2, LGALS9C, DDIT4, ARHGEF9, FAM43A, LIPK, ZBTB33, FYB1, SPRR3, ATP11B, PTGER4, NEDD4L, HEATR3, SPTSSA, TMEM64, AGMAT, LYPD6, SAMD1, FZD5, CCND1, BHLHE40, PDE5A, TAS2R46, TAC4, CILK1, OR8U3, VAMP4, MAPKAPK3, UGT2B10, OR4C12, TEP1, SMIM14, ANKS6, RBPMS, LLGL2, OLFM2, OR8B12, INSR, OR52H1, TLR5, CDC42BPB, LYPD6B, FBXO46, LRRC1, WDR55, PBOV1, TNRC18, GPRC5B, SV2C, ARID1A, TRIP13, L2HGDH, CXXC5, TMTC1, LRRC8A, MPP7, ENDOD1, TMEM127, DNAJB12, TFPI2, OR2D3, AP3M2, FBXO27, SYT10, NDST1, CDH8, NFE2L2, ERGIC1, OR52A5, CEP20, DNAJB9, THSD4, METTL8, EFEMP1, ADGRG1, PSMD7, MIA2, MCF2L, TCTA, TANC2, HYAL3, ATG10, MAGEB2, GPLD1, TP63, PACSIN3, NBEA, LCAT, MAVS, TUT4, ZBED3, XCL1, PXDN, CYP4F3, OR2T1, NEK7, SATB2, EYA2, CMBL, SLC47A2, B9D1, SHISA5, ZNF525, FLRT2, ALDH3B2, LRRK2, SCG2, RFESD, KDELR3, SORT1, SLC25A18, HSPG2, MYO5C, F2RL2, DNPH1, FDCSP, USP14, ZFHX3, BMP5, NCOA6, FOLR1, CPS1, PIEZO1, JMJD8, FAF2, CRIP3, TMEM254, LRATD1, GALC, HEY1, SPTLC3, SLC38A5, FOXG1, CA11, KANSL1L, TMEM144, SNX29, GRAMD2B, RETSAT, SMARCC2, TM7SF2, ACACA, SAMD9, FAM117B, FETUB, LPAR1, FBXO32, TNS4, MYO9B, H1-4, ULBP1, NR1D2, UGDH, CSF2, TM6SF1, OR6C76, EIF2D, ZNF705B, EMB, PATJ, CYRIA, NHSL1, RALGPS1, CCSER1, KLK6, SH3RF2, PRR14, CLEC7A, SLC19A3, OR11H2, ETNK2, LFNG, H3C11, KIF13B, ABCA13, GYS1, OR2L2, LAD1, NRP1, OR4K14, IVNS1ABP, PRSS23, OR6T1, CAPN13, RRBP1, TOX3, SGPP2, MAN1A1, OR52E2, CASP2, HIPK2, DYNLRB1, CBLL1, NAXD, CCNB1IP1, ABCC9, BCS1L, MCM9, FGFR3, FBXO8, PYCR1, USF3, UGT1A1, FBRS, TMC5, COPE, RNASE6, ZDHHC20, UBASH3B, PTH, FTSJ1, PLCG2, ROR1, SCYL1, GMPPA, PTHLH, CERS6, PIGK, CDC14C, MBOAT1, MLST8, DPY19L1, WDR6, PRDM11, NFIC, PARD6G, SNX27, ENPP5, CDH2, ZNF283, TRIM49B, PSPH, CFH, MRM1, TAF1D, FSTL3, HDAC6, TINAGL1, TRIM24, OVCH1, OR5AU1, MTARC1, ZNF333, H3C13, MAST2, TAPBP, RPS6KA5, PRSS12, TXLNA, WNK1, REPS2, PKP3, COA7, RAB34, DNMT1, TROAP, CDKL1, DNM3, GPM6A, HID1, MTHFD1L, LITAF, STRA6, OR7A17, OR4F15, NT5C2, NHSL3, AJUBA, DCBLD1, NPS, ANTXR1, PTP4A1, CTPS2, OR5T2, EIF5A2, TMEM37, C17orf58, NUDT17, MID2, TTC34, TUBG2, FLII, PCSK6, INO80, IGF2R, CORO2A, MAML2, UNG, ACAT1, PCED1A, KRTAP13-4, FAM149B1, TMEM129, ZNF93, PDGFA, QRSL1, B4GALNT1, SEMA3C, PABPC4, TFDP1, BLVRA, OR4F6, ZNF558, PICALM, DCP1A, SOD2, ECHS1, OR2M5, RASA1, CA8, PRMT3, CAPN8, LEF1, IGFBP5, SEL1L, DTWD1, MPZL2, SEC31A, EEIG2, TLCD2, C2CD3, BCKDK, TPP1, MYO5B, CPNE2, SLC16A14, TCF7L1, FHL2, PYGO1, ARL4C, DXO, CCL5, SLC25A40, POMK, NFIA, SNTB1, CNNM4, ZNF592, LEMD1, LGALSL, TMCO4, ESCO2, SPP1, HCAR2, PRR11, SNRPN, OR8B3, HERPUD2, RSU1, ABCA12, GUSB, GABRP, SEPTIN3, MTSS2, FCRL2, POLR3G, CMC2, PCDH7, OR1L4, ZNF32, VPS35L, PRPF8, CPT1A, TYK2, PIWIL4, OSBPL9, ADAMTS1, FBLN1, RFX3, EIF2AK3, KAT6A, ADAP2, SPSB1, NAGA, OR52N5, NECTIN2, OR6X1, AHCY, ZNF582, PLEKHS1, FOLH1, TULP4, STRADA, TMEM87B, OR8K3, CDC42BPA, ZBTB26, HEATR5A, VIPR1, GPAT2, OR5H1, OVCH2, CKS1B, DEPTOR, KHDC1L, ZBTB44, PAPOLA, GEMIN5, FKBP5, SLC2A2, MYADM, ANXA8L1, SH3GLB2, EHF, F2RL1, ABHD14A, MYO10, ZMYM3, S100P, AKAP6, PNPO, LIMD1, ADAMTSL3, MCRS1, STAG2, TCEA2, ZNF562, RIPOR3, PITPNM3, ADCY6, POLR1A, TENT5C, FBXO16, AK4, ZNF852, UPK3B, SLC17A5, CNNM3, SPRR4, ALDH3A2, EFHD1, GGA2, NEDD4, PCDHGB5, OR2G6, IAPP, HEPACAM2, PCDHB5, KITLG, DUSP19, TMCC2, VTCN1, AIRIM, NACC1, OR10H5, SGSH, GCFC2, DIPK1A, RAPH1, HTR1D, DUSP10, TINCR, ANKRD13A, ZNF664, SLC25A6, PLPP3, NFS1, TAS2R20, CKAP2L, PIK3C2G, KRT7, KRTAP15-1, PDE4D, NUP214, SCNN1A, VASN, CRPPA, TMEM236, GUF1, MAN2A2, MTUS1, RHOG, UHRF1, CPNE1, IRS1, NABP2, OR4C3, AKR1C2, OR8H1, SPPL2B, PCLAF, CABYR, TET3, GRHL3, TEX36, SLC39A10, CEP120, BIVM, OLFML2A, DOCK8, CARD19, E2F8, LRIG1, ATP6V1B1, CRIP2, TBL1XR1, CRIPT, GCLC, NOL3, SLC25A39, POLR2A, DESI1, QPCTL, RCCD1, OR10K1, ZNRF3, H4C5, TP53I3, P3H4, SPG21, DICER1, BCL7C, MEX3D, MGP, MTSS1, PIK3R2, TAS2R8, PRKG2, KIAA0040, IGFBP3, THEM6, ADA, CERS3, COX20, ZXDB, NANS, FNBP1, VEGFB, ARRB2, CDH7, ADRA1B, AKR1C3, C6, PSTPIP2, IFNG, CREB3L2, LIG3, OR13G1, LIPH, SETDB1, DRC8, GSE1, ROGDI, OR2AT4, PRNP, TRIM65, FRK, PLAU, NEO1, MRTFB, YIF1A, HR, C5orf22, SAV1, C19orf73, RBM47, SLC11A2, NPAS2, SPRYD4, EMP2, OR1N2, YWHAZ, ID1, RAB8A, PABIR2, TMPO, KLHL13, SNX18, EIF1, BMP7, SOCS2, SMO, TRIB3, P2RY6, PACRG, C2CD4A, TSPAN1, PLD1, MEGF9, MARCHF3, XRRA1, TAS2R14, OR4F5, SELL, ITPRID2, ABCA2, CKB, SH3PXD2B, FRMD6, ZBTB41, ZNF25, KDM2B, TRAK1, OR4Q3, KCTD7, CCDC88C, KIF11, PARP6, KMO, SMAD3, GRID1, EPB41L1, NLRX1, ZNF468, CUEDC2, H2AZ2, CFI, RNF207, GPER1, POMGNT2, KRTAP3-1, GCNT3, ETV6, TFAP2C, ACTR1B, SUV39H1, HORMAD1, FGF9, SLC26A9, POMGNT1, KLHL27, HAS3, CLU, EDDM3B, MFSD6, LOXL2, SDC2, C1orf56, VDR, ARHGEF28, EPGN, IFNLR1, OR4A47, PODXL, ZDHHC9, OR1E2, PDE6H, AKAP1, CA10, APOL6, HNF4G, ZNF70, SORD, ADAM23, OR6F1, SMURF1, P2RX4, FTL, BTD, UBE2D1, MTFMT, ZBTB20, ZDHHC5, LRRC23, NRTN, IFT25, SPIN2A, TTLL5, ATP1A3, BCL6, TPBG, MAP3K14, PADI2, TMOD1, MEF2C, RASSF9, GK5, PM20D2, MICAL2, AP1S3, SLC5A12, TBCE, C5orf24, OR9G1, AIF1L, MLLT11, LACC1, CHST9, PALMD, MRPL41, PNPLA8, NANOG, MGAT4A, BRPF3, YIPF2, EDN1, SMIM3, CMIP, CYP3A7, VAC14, HNRNPR, MDFIC, LRRN2, UGT1A6, CNNM1, CUEDC1, OR6C65, HYLS1, ALAD, POGZ, PLD2, WNT9A, CCDC80, LGALS3BP, SLK, DCXR, ADI1, GCLM, ZIM2, PBX1, NCOA7, TM4SF1, EGR2, GPR18, OR52N2, HDLBP, TRPM4, TRIM9, TYRP1, CELSR2, METTL25B, BTBD2, SPAG11B, SLC44A5, COQ10A, PDGFC, ANKRD22, OR1D2, FAM9B, IFI30, NHEJ1, ATP7A, SLC5A3, MAL2, NCAM2, TBL1X, PHF7, ZWILCH, EEF1AKMT2, ASIC1, FXYD3, SACK1D, RSKR, PMS2, VEZF1, PRDM10, ARV1, UGT2A2, PRRC2C, PCGF3, HS3ST3B1, SOX5, FAR1, GRK6, TGM2, KCTD12, DMKN, CLEC2A, SMARCD2, PDK2, TBL1Y, NCOR2, COPS7B, MIF4GD, PDIA4, MOSMO, RNASE4, STARD4, LTBP1, CPD, OR2T4, OR52J3, THEM4, ICA1, CYB5R5, RANBP3L, SOX4, PCYOX1L, MCU, GSTA4, OR51B6, TAFA2, RAD51, P3H1, MAF1, SHROOM3, FITM2, EZH2, TNFSF10, HACD2, HUWE1, MYL12B, CYRIB, BLNK, SLC44A2, EPM2A, DHRS3, STK3, MSN, JHY, METTL27, ARIH1, SLC22A23, PLA2G4A, SFT2D2, ARL2, GDPD3, POU2AF3, PSAT1, IRF9, DEFB110, IL18, GNE, ERV3-1, OCEL1, HS6ST3, PRR15, PPP6R1, FAM114A1, PRDM1, PRKCA, SEMG2, PPDPF, CST1, PROM1, KIR2DL3, SLC50A1, PPIL1, OR2M4, SERPINB3, FGFR2, ZNF354A, SVIL, CISD3, USP53, CHCHD3, CHST15, HUNK, CYB5R3, OR5M1, TTC7B, FBXL6, RNF19B, MORN4, MYO19, GABRA3, CAMK1D, PRDM5, SCRIB, RTL10, PPT1, TRAFD1, VANGL1, UGT1A9, NEBL, HAS2, PDLIM2, EP300, OR14C36, ZNF260, NOG, PRDM9, CHST12, OR52B4, TESK1, TBC1D2B, TMEM182, CAV1, PORCN, CIAPIN1, ZBTB10, CENPV, STOM, TAS2R10, KIF20A, CYP2S1, CDKN1A, ARSK, PRSS35, TOR1AIP1, B4GALT5, MIIP, FKBP14, TCF3, P3H2, PLXNA2, XPOT, KHK, HAX1, SRGAP3, RRM2, MUCL1, GALNT6, ATF3, ALPK3, RUNX2, FHIT, PGBD2, ZNF415, AHR, TOR3A, DEPDC1, OR51V1, NR0B1, IFITM2, UBE2J1, PACRGL, PLCZ1, AGPAT2, BACE2, PIK3R3, S100A9, SLC39A14, PLAAT4, CEP41, COQ5, MPV17L2, GIPC2, LMNB1, LRP8, TYMS, PDE7A, OR8B2, AKR1B10, RNF5, GPD1L, CLDN16, BMF, TP73, OR51B2, ZNF318, ZNF391, SLC39A8, NTRK2, EXPH5, SYCP2, PHC1, ERCC4, TRADD, REG3G, SGMS1, LHFPL2, EGF, WBP1L, PCDHAC1, SUCLG2, FRRS1, TLCD4, SPRY2, CNPY3, ASNS, LIX1L, CDC14B, SON, TFRC, BTN3A1, OSR2, PRR5, EIF4G3, FOXJ3, ZNF559, SLX4IP, RNF144B, DHRS13, RAB6A, SLC30A3, NRARP, PLXDC2, LHPP, ZDHHC17, KPNA7, GUCY1B1, OR9A2, DLX5, PPIAL4E, IRF2BP2, OR5P2, CACNG4, KRTAP13-3, SPINK5, CHAC1, EPHB4, IL13RA1, SCIN, DTNB, DET1, OSBPL10, SLC25A43, TNRC6B, OR5D14, POLB, POLD2, SLCO3A1, YDJC, THRB, HSBP1L1, CIMIP6, LRRK1, ATAD2B, SLC31A2, ZNF135, POLH, CAPNS2, CBLC, PHACTR4, GPRC5D, GJB5, CCDC125, STIL, LRPAP1, TSPAN15, PDGFD, GNA13, NEDD9, EPHA4, C1orf185, HIBADH, ATXN1, ALPK1, SLC24A1, SLIT2, MYO1B, SEC24A, RCC1, ISYNA1, GALNT12, RBPJ, SLC9B2, CMTM7, CCL22, B4GALT1, FAM171B, RAB31, EVI2B, BBOX1, REX1BD, NME4, MANSC4, CYP20A1, SKAP2, FXN, GLIS3, LIMS1, TRIM47, CARS2, LRRC9, HDAC1, KRT81, GALNT13, FAM20C, CAPZA2, TALDO1, TP53I11, LNP1, ARMC10, TMEM109, PPIP5K1, APOBEC4, KYAT1, OR13C9, ELK1, CDH5, FAM89B, C2orf68, SLC1A5, ROBO1, THBS1, SYT17, CDH3, IMPA2, CXCL10, RDH10, SHARPIN, LTBR, MBTPS1, AKT1, ZNF692, TBX18, TTC22, KLF12, ENTPD5, PIGH, UGT1A8, PPP2R2C, ACSS3, CABLES2, SARS2, ALDH1B1, TTLL1, CPLANE1, LARGE2, SKP1, AKR1B1, IKZF2, EML4, SHTN1, NMB, MEF2A, ETS2, ARHGEF38, LCOR, NAALADL2, CHD1L, LGR4, EML1, PIF1, NR1H3, OR1J4, ZFPM2, SLCO1C1, MYRFL, WIPI1, HYI, NECAB2, TBC1D9B, LZTS2, NUDT14, GRIK2, SLC15A1, RBMS1, SLC29A4, ADGRA3, RNF217, RMI2, RNF111, CTSS, ZNF488, SEMA3D, KANK1, CASD1, AGO1, ACTN4, DEPP1, NFATC3, TYR, CADM2, GPR160, PTPRA, BATF3, CES1, DMAC2L, GNAS, SLAIN2, OSGIN1, TAS2R9, GLIPR1L2, SLCO4A1, H2AC21, MRPL42, GLUL, PARPBP, ITGB5, CADM4, HDAC5, IRS2, FPR2, IQGAP3, CMTM4, CHERP, BMP3, MNS1, NCKIPSD, KCNK2, RAP1GAP, METTL3, SLPI, SCAMP1, SLC9A1, SLC1A1, EIF4EBP1, CCS, OR4D10, CNN2, CNOT9, ITPK1, SCARA3, SYTL5, ZNF117, DPP7, OR7C1, CTNND2, HES1, PAN2, GJB6, PRKCI, OR1Q1, CTPS1, RBM20, CABCOCO1, TEAD3, ZNF343, BMPR2, IQGAP2, BICC1, FA2H, GADD45B, GSTA5, ZFAND4, TOB1, STXBP6, DAZAP1, DRAM2, ZMIZ1, KRTAP23-1, WNT7B, TRAF5, ATRNL1, RHOBTB2, RAB33B, HNRNPUL1, SPDEF, CDK9, LRRTM4, PTRH1, FKBP10, BCL3, DEK, SLC35D4, ABCC3, GMNC, CRAT, DMTN, NYNRIN, MID1, UBE2Z, PFAS, HTATIP2, ERLEC1, NRCAM, HECTD4, EGFL7, C9, OR2M2, TCF4, SDC4, NT5DC2, STIM1, ENPEP, PLAC8L1, SHQ1, NRP2, FAM177B, SPIN4, CTSO, SMOX, DNASE2, FER1L6, IL1RAPL2, KCNIP4, H1-5, JUP, NAA60, FDXACB1, CLEC2B, CP, TONSL, OR1A2, OR6C3, MAK, PAXX, MIMS2, TLL1, CYP1B1, BMPR1A, CRIM1, NFATC1, WNT10B, MPP3, ERLIN1, NEMP1, SRPRA, LMLN, BEND7, RNF208, ZNF217, NELL2, GTF3C2, PRSS27, OR4N2, PRKAR2B, NFKBIZ, C1orf198, TMEM63A, MB, SPINT4, LMNTD1, ALG10B, ADGRG6, LMO3, INTS12, THOC6, CDCA3, DYNAP, OR52E4, PLCE1, MSLN, ZNF614, MKRN1, SPAG4, SCO1, CTDSPL, NMRAL1, GBP2, CERS2, ACTR10, OR10R2, GNAL, LRP4, ERCC2, FGFR1, DENND11, QSER1, FGFR4, RNF123, LRTOMT, MAPK3, HDAC3, STING1, GDF15, TSKU, LPP, ALDH3B1, PALLD, OR10J5, GAB1, TRAF7, GNPNAT1, TMEM45B, ASAP1, CTBS, DAPK2, SLC35A3, ABTB2, CHST11, R3HDM1, LYRM7, CYP4F11, GBP1, DIP2B, FGL2, ECHDC2, OR56A5, GTPBP1, DEFB131A, OR10X1, INPP5B, WASF2, SBF1, OR10K2, FRMD4B, FANCG, MVP, MATN2, MAN1A2, C22orf42, MTERF2, SOX13, PPP1R17, TBC1D5, OR7A5, PSEN1, ZFHX2, APOBEC3C, PLET1, ATAD1, EIF1AY, FZD7, PLCB1, ANG, COMMD1, OR2L8, GPS2, GFUS, GGCX, IRF6, ZNF687, PRC1, OR6Y1, ARL6IP4, NUDT22, CCDC85C, TMC4, SLC6A9, MCOLN3, AFAP1L2, PTEN, TMPPE, PAK4, NFYA, CD55, EYA1, OR51E2, LARGE1, PEMT, TMEM167B, HARS2, SIPA1L3, NTF4, OR56B1, TTC39B, MYC, NTN1, TSPAN2, PATZ1, S100A12, P2RY13, TRNAU1AP, SYPL1, DELE1, GTPBP2, PLEKHG1, XPR1, CARD6, GJB2, USP11, CFAP418, IFITM3, ARB2A, MOGS, ANP32E, B4GALT2, WNT5A, CD99, ACSS2, SETMAR, UNC5B, HEG1, C1orf21, CYP2J2, RNF157, SLC25A23, KCNC2, SPRY1, HOMEZ, ARHGDIG, ZNF662, ZNF730, GNA11, TRAK2, TMEM205, PBRM1, SSH3, ZNF529, CEMIP, CEP57, TESK2, ERN1, SLITRK6, ARL8A, KIAA0930, TUBG1, XYLT2, SLC25A1, VILL, STX10, CBX6, OR4K13, IQCE, TUBE1, TMEM200A, CELF2, MFAP5, GRAMD1A, SH3D19, CLEC1B, SULT1E1, ZDHHC3, ERFE, TUG1, SLC26A2, REEP3, NPR3, DCAF16, TMEM209, ZYG11A, TC2N, OPRM1, PROSER1, PRR16, ZNF436, PSMD3, NFE2L1, MPHOSPH9, MICALL1, LAGE3, RNPEPL1, MOB3B, RAB11B, OR56A3, ATP5F1D, PGM2L1, B3GNT2, UPK2, NUDT1, FBXO7, NUS1, GXYLT2, PLCB3, RNF128, CNOT3, TBC1D30, SQOR, ELL3, FOXRED2, QPRT, KRT4, TRPM6, FLRT3, CCDC97, PCTP, ELF3, CD1A, SLC35A5, SRF, SLC16A13, LRG1, RIN3, SLC15A5, ASCC2, TAS2R42, TTYH3, BRIP1, CTHRC1, B4GALT7, HIVEP1, RHOBTB3, SAT1, SLC1A4, KAT2B, ADGRF1, AP1G2, MSMB, BCAS1, CD68, ANKRD28, CENPN, CSK, CEBPD, ABCC1, SYTL2, IL2RG, PTAFR, GPR141, AGK, PRKAA1, UFC1, ACAD9, ZBTB8A, IFI44L, HOXA2, NUDT13, ZNF704, SPX, SERPINF1, SSU72, DPT, SWAP70, NUP43, B3GNT7, IFIT3, OLR1, SLC41A1, TBX19, SLCO1A2, STOX1, EDEM2, ELF4, FAT4, TNIK, SAP130, TMEM170A, SOX2, FMN1, FADS1, PDP1, G6PD, DCAF17, GNAI2, RSPO3, CSNK2A2, PPP1R16B, NXPH4, SLC2A8, CDC26, SLC25A35, MOXD1, TTC39A, ATP11A, TACSTD2, CLCA2, PTMS, CCDC6, TERF2, APCS, ING3, TNNC1, LHX2, ABHD14B, ADGRL4, TAAR6, PTPRK, PHKA1, VWA5B2, TMEM230, C1GALT1, AGPAT1, TNFRSF21, MAPKAPK2, PIGS, KRT6C, BOD1, PLPP6, RPL22L1, H1-2, RNASE12, ZFP1, SIRT2, HINT2, NAV2, SMYD2, TMEM243, GALT, SLC1A3, SELENON, PLAC8, WDR24, SYNGR2, EPHB2, SLC12A2, LCE1F, SMIM13, STRN4, GOT1, KLRF2, KIAA0319, TAP1, RAB26, RTKN, SEMA3F, NDRG2, ABCC4, RFNG, EBPL, OR52B2, OR2H1, IGFL1, USP17L5, ISM1, REEP4, FBXW5, CLINT1, SERINC2, RUSF1, OR8G1, CMA1, TRIM68, TPTE, FASN, MAZ, GRM5, H2BC13, PDC, GCNT1, PRMT2IP, LRP12, BCL2, OR11H1, DPYSL2, LDLRAP1, BID, PLXND1, POC1B, LTBP2, TRIM43B, TDRD1, ATP8A1, MUC15, ICAM1, RRP12, MANEAL, KCNH1, KCNG1, LHFPL1, PRKCZ, ALDH3A1, GPD2, TRIB2, SCD5, CASP14, PROM2, CGB1, RMP64, MMP7, EGLN3, PCK2, BMP6, ATMIN, SYNM, TMEM123, PPP1R12A, CXCL16, TRIM8, ZNF724, SETDB2, ZNF718, PLP2, RUFY3, SIPA1L2, TMEM39A, ZBTB25, ARPC5, TRAPPC6A, SH3BP2, OR51G2, TTC23, HMBS, RPL22, GPNMB, MCTP2, TMEM238, ARHGAP42, SLCO4C1, GAREM2, LSM2, CYP4B1, MBNL2, ARHGAP21, STON2, HMGB3, AMER1, IFITM1, TAS2R31, ACBD4, NUP35, IGSF9, PSME2, A4GALT, PAPSS2, PAX9, KRABD2, DSC3, FHOD3, RSRC1, PTPRU, FDXR, CDK10, REP15, RBMXL1, RPL32, SLC25A38, RGCC, PNPLA4, PPL, RYBP, OR6N2, HLA-B, NAT1, TJP3, B3GALT1, CXCL11, TOR1B, OR6C75, FBXO6, DOCK6, ADGRL2, TRIM49, TTLL12, OR4N5, EPB41L4A, TCN1, TTC21A, DPH2, SMAGP, OR4L1, PHGDH, ALDH1A3, OR2AK2, NCSTN, SHMT1, ZNF485, EPHB3, MZT1, CERCAM, EEF2K, FAM228B, GTF2IRD1, PPP1CC, CCNB2, SYDE2, TAB2, SCD, ENPP1, PIGW, ZNF681, GNPDA1, LCE3D, SLFN13, RHOF, FREM2, TAB3, CNTNAP3B, CRIPTO3, GALNT18, KCTD1, DENND4C, TNFRSF12A, LRIG3, CNKSR3, RHPN2, AARS1, OR52M1, TTL, SLC29A2, ATN1, APOD, PHYKPL, SLC20A2, TRAF3IP2, DHRS11, GOLGA6B, KIAA1549, NAA25, OLAH, KREMEN1, SLC30A5, CDC42EP1, PTPDC1, IL10RB, HEMK2, ARSB, GUCY1A1, KLHDC2, GPC1, MBNL3, ADCY7, NAAA, VEGFC, MOK, C14orf93, PLEKHA3, NETO1, ZNF33B, CYBRD1, MAP1B, CYP2U1, KRTAP10-2, ATP9A, MARCKS, TOP1MT, RANGRF, FAXDC2, RALGDS, TOE1, COG1, SLC6A14, PLEKHF2, MAP3K6, HERC1, STK38, PRKCH, CLEC2D, MRPL17, CPVL, SUMF2, PTPRS, REDIC1, OR51F2, CLIC4, CYP7B1, RSAD1, SETD7, ACP3, TMEM35B, RERG, SUSD5, HK1, CTSC, ART4, LRRC26, PRRG4, NCS1, KYNU, DHRSX, ESPL1, ADAM28, ZCCHC2, LOXL1, TOX4, VEGFA, OR51L1, GPC6, FSTL1, TLR4, DEFB134, MUC1, CLCN2, BBS4, SLMAP, HNMT, RERE, GORAB, TMEM184A, LIFR, MLH3, POLR3D, RGL3, LRRC20, ARRB1, KDM7A, GYS2, SMAD6, CLDN15, SLCO1B1, TMEM117, H2AC15, MPRIP, UST, AKR1A1, APBA1, CDV3, KLF5, P4HTM, TPST1, SLC37A3, FN1, BARX2, OR4K5, CTNND1, CNGA1, OSBPL1A, ZBED8, BMP4, RUMY4, TRIM43, MVB12B, ACP6, CCDC25, ZFP36L2, IL23A, NOTUM, ZNF33A, IGF2BP2, ZSWIM5, BORCS7, CAMSAP3, KLHL2, LETMD1, LNPK, ASS1, MRPS30, RASGEF1A, AADAT, TRIM34, DCLK1, ABHD5, FOXC1, DEFB114, TSTD1, SLC2A12, NFE2L3, SLITRK5, TPK1, ZDHHC18, H2BC14, ELF5, YTHDF3, VGLL1, BUB1B, CACNA1D, PPOX, HRCT1, GOLGA6L6, ZBTB2, BCOR, OR11H12, ATG4D, IL12A, NFIB, NOXA1, UCKL1, TCP11L2, CIT, SHISA9, NONO, GPX2, TGIF1, USP42, TGDS, CAST, AGBL5, NPRL3, APBB2, OMA1, NBEAL2, ARHGAP5, TEX44, PTPN18, CDC50A, ACSF2, TGFB3, GINS3, EPN2, SIX4, SOX21, A1CF, ZNF850, AGR2, SSBP3, SH3BP4, MED22, KSR1, KHDRBS2, TRIM45, ERBB4, CAPN14, CRTC3, PLEKHJ1, VSIG1, PIAS3, MED11, RAP2A, OR6K2, SCMH1, CD46, SPATA31D4, MCRIP2, ZNF765, CREG1, ERBB2, TMT1A, ZNF528, MAPK12, WNT4, OR8B4, NCALD, FZD10, DGAT1, SLC37A4, S100A8, IL1A, SLC6A8, UBE2H, OR2G2, NINJ1, PLEKHH2, TLCD1, ALOX5AP, IRAK4, ATP6V1C2, GAS2L3, FAM222B, RBL2, MELTF, DHCR24, ZBED6, DDAH2, SUSD4, PEG10, ZNF362, CREB3L4, SLC28A3, OR4K15, ME1, KCNS3, H6PD, EMC9, OR1L3, DPP3, SSBP2, TMEM143, NLK, KIAA1549L, EEF1AKMT3, CEBPB, TMEM150C, ITGB8, GPR161, ST8SIA1, ZSWIM1, ERP44, CDK14, SERPINB4, S1PR3, ZNF713, LYSMD2, LDLRAD3, FGF12, ADCY9, SYNE2, ITGB3, EPHX1, SERINC5, CBS, OSBPL11, TRIM14, SMIM20, RNF125, RHOU, OR4A16, NIPSNAP3A, SLC16A5, ENO3, CLDN1, NFKBIA, TSPYL2, SKIL, CDK15, EVPL, CEACAM1, MGAT5B, CHCHD10, SYT8, SERPINE3, ACSL1, IDNK, FAM111B, RPP40, CCNY, FOXA2, PIK3CA, MUC20, CCNJ, CTSV, SPA17, IDH2, GAREM1, JPH1, TCF7L2, RUNX3, OR6C4, ACTBL2, TFG, DAG1, ZNF107, CHRM3, CD36, EHHADH, PPIAL4C, OR4N4, EVI5, LRRC8D, CD58, SEMA3A, CEP85, IFI6, GLTP, ADD3, OR8D1
Column: oncotarget-07-1633-s002.xlsx-h322_txt-downregulated_genes
Caption: down-regulated in HCT116 and H322, considering a threshold of 1.3 fold difference, is in **Fig. S2**

Paper: PMC4811486 (part 1 of 3)
